Paper: PMC4983003
Source: Rummagene, which extracts columns of genes from supplementary tables. Genes are given as human symbols even where the study used another organism, and not in the table's order.

Column: 12885_2016_2669_MOESM1_ESM.csv--Gene_1_symbol_5end_fusion_partner
Genes (39): ARMC9, BCKDK, C1GALT1, CD4, CHD4, COL1A1, COL3A1, CTSB, DDOST, EEF2, EIF3K, FAM89B, FBXL18, GPR141, GPX7, H2AZ2, HEPHL1, IGK, LMO1, LSP1, NPTXR, PPP2R5C, RBBP4, RFPL1, RPLP1, SERPINF1, SIX3, SLC25A43, TAF1C, TBC1D23, TBCEL, TFDP2, TMEM101, TPST1, TRA, VPS45, ZCWPW2, ZNF836, ZNRD2

Column: 12885_2016_2669_MOESM1_ESM.csv--Gene_2_symbol_3end_fusion_partner
Genes (43): ACTN4, ATP5F1B, CD81, CHPF, COL18A1, COL1A1, COL1A2, COL3A1, COMMD6, DES, DNAL4, EHBP1L1, ELMOD1, FAT1, GP1BA, H2AZ2, IDS, KAT8, LRP1, NEFH, NIT2, NME8, NOP2, P3H3, PANX1, PLEKHO1, PLTP, PYY, RBBP4, RIC3, RPLP1, SCARB2, SHISAL2A, SLC25A5, SPARC, TAGLN2, TECTA, TNNT3, TNRC18, TRA, TRIOBP, XRN1, ZNF616

Column: 12885_2016_2669_MOESM1_ESM.csv--Gene_1_id_5end_fusion_partner
Genes (38): ARMC9, BCKDK, C17orf107, C1GALT1, CD4, CHD4, COL1A1, COL3A1, CTSB, DDOST, EEF2, EIF3K, FAM89B, FBXL18, GPR141, GPX7, H2AZ2, HEPHL1, LMO1, LSP1, NPTXR, PPP2R5C, RBBP4, RFPL1, RPLP1, SERPINF1, SIX3, SLC25A43, TAF1C, TBC1D23, TBCEL, TFDP2, TMEM101, TPST1, VPS45, ZCWPW2, ZNF836, ZNRD2

Column: 12885_2016_2669_MOESM1_ESM.csv--Gene_2_id_3end_fusion_partner
Genes (42): ACTN4, ATP5F1B, CD81, CHPF, COL18A1, COL1A1, COL1A2, COL3A1, COMMD6, DES, DNAL4, EHBP1L1, ELMOD1, FAT1, GP1BA, H2AZ2, IDS, KAT8, LRP1, NEFH, NIT2, NME8, NOP2, P3H3, PANX1, PLEKHO1, PLTP, PYY, RBBP4, RIC3, RPLP1, SCARB2, SHISAL2A, SLC25A5, SPARC, TAGLN2, TECTA, TNNT3, TNRC18, TRIOBP, XRN1, ZNF616

Column: 12885_2016_Article_2669.nxml--Gene
Caption: tumor might differ from that of human neural crest cells (hNCC). Rada-Iglesias et al. [1**3**]  The 25 most differentially expressed genes in the MNTI relative to the hNCC datasetRPS17TTRTHBS2TNNT3BPIFB4TMEM176ASPON2HLA-DRATYRMYL1FDCSPMYL2LRRC15IL32DPTLYPD2TNNI2MEG3MIR770MT1ETYROBPSLC1A7POU3F3MTRNR2L10MIR4737
Genes (21): BPIFB4, DPT, FDCSP, HLA-DRA, IL32, LRRC15, LYPD2, MT1E, MYL1, MYL2, POU3F3, RPS17, SLC1A7, SPON2, THBS2, TMEM176A, TNNI2, TNNT3, TTR, TYR, TYROBP
